Source: Rummagene, which extracts columns of genes from supplementary tables. Genes are given as human symbols even where the study used another organism, and not in the table's order.

Genes (5): CRP EDNRA FGA FGB PON1
Column: pone.0230715.s002.docx-0-Gene
Caption: average 1.55- and 1.53-fold higher than subjects carrying GA/GG genotype in the adjusted analysis (**S1 Table**)  A summary table of describing significant regression analysis and interaction results simply.(DOCX)  Click here for additional data file

Paper: PMC7098559
